Paper: PMC10140141
Gene lists read by software from the paper's tables and supplementary files (Rummagene). Names were converted to human gene symbols, whatever the organism studied; row order is not kept.

Column: mmc2.xlsx-Amino_acids-Unnamed_1
Genes (16): RPS5, MSH5, F5, CLIC1, BAG6, F8, F10, F9, PSMD1, F7, F2, F3, ATP5PF, C6orf47, GPANK1, PRB3
